Source: Rummagene, which extracts columns of genes from supplementary tables. Genes are given as human symbols even where the study used another organism, and not in the table's order.

Genes (47): ACAA1, ACOX2, ACSL5, AGPS, ANO5, CATSPER3, CCDC136, CCDC146, CCL21, CD36, CD53, CD63, CD83, COL11A2, COL16A1, COL18A1, COL1A2, COL28A1, COL3A1, COL4A1, COL4A2, COL4A3, COL4A5, COL4A6, COL5A3, COL7A1, COL9A2, CRISP3, DHRS4, EPHX2, FAM217A, HLA-DMB, IQGAP2, IQUB, LY6G5C, MMP12, ORC2, PECR, PHYH, PRR9, PXMP4, PZP, RBM44, SAMHD1, SLC26A8, TMEM62, TSC1
Column: pnas.201814995.nxml--Genes
Caption: subject to positive natural selection, and these genes were hand-curated for function (Dataset S1). **Table 2**  Some of the 181 genes under positive selection in batsANPEP/CD13C4BPB/C4BPC5/complement C5CALCOCO2/NDP52CCL21CCL25/TECKCD36*CD53CD63CD83CFP/properdinCRISP3*CTSW/cathepsin WCYBB/cytochrome b-245 beta chainDPP4/CD26ENPP3/E-NPP3/CD203cGYPA/CD235a/glycophorin AHLA-DMBICAM3/CD50IL7/interleukin 7IQGAP2LTF/lactotransferrin*LY49LY6G5CMMP12MX1/MxAORC2PON3/paraoxonase 3PRF1/perforin 1SAMHD1SEMA7A/semaphorin 7ASIGLEC1/CD169SRGN/serglycinTF/transferrinZC3HAV1/ZAPCATSPER3CCDC136CCDC146FAM217A†FETUB/fetuin BHbE1/HbE/embryonic hemoglobin subunitIQUB†MSMB/IgBFPRR9†PZPRBM44†SLC26A8TMEM62ANO5COL11A2COL16A1COL18A1COL1A2COL28A1COL3A1COL4A1COL4A2COL4A3COL4A5COL4A6COL5A3COL7A1COL9A2TMEM38B/TRIC-BTSC1ACAA1ACOX2ACSL5AGPSDHRS4EPHX2PECRPHYHPXMP4

Paper: PMC6561249
